Gene lists read by software from the paper's tables and supplementary files (Rummagene). Names were converted to human gene symbols, whatever the organism studied; row order is not kept.

Genes (14): CCL2, CCL20, CCL3, CCL3L1, CCL4, CCL5, CCL8, CX3CL1, CXCL1, CXCL2, CXCL3, CXCL5, CXCL6, IL6
Column: v1.xml-Table_1-Genes

Paper: PMC3979471
